Paper: PMC6589244
Source: Rummagene, which extracts columns of genes from supplementary tables. Genes are given as human symbols even where the study used another organism, and not in the table's order.

Column: CIN2019-2981282.nxml--Label
Caption: the absolute errors and the standard deviations of the final results are listed in **Table 4**  Statistical analysis on the absolute errors of the selected functions (dim = 2)MeanF1F2F3F4F5F9F10F11
Genes (9): ATP5PF, F7, F8, F9, F5, F3, F11, F2, F10

Column: CIN2019-2981282.nxml--Functions
Caption: the absolute errors and the standard deviations of the final results are listed in **Table 4**  Statistical analysis on the absolute errors of the selected functions (dim = 2)MeanF1F2F3F4F5F9F10F11
Genes (6): F5, F11, F3, F9, F10, F2
